Paper: PMC4887015
Source: Rummagene, which extracts columns of genes from supplementary tables. Genes are given as human symbols even where the study used another organism, and not in the table's order.

Column: pone.0156204.s004.docx-0-Gene
Caption: RT-qPCR was performed as previously described [30]. The TaqMan probes used are listed in **S1 Table**  List of TaqMan probes used for RT-qPCR analysis.(DOCX)  Click here for additional data file
Genes (14): ABCC8 ARX CHGA GAPDH GCK IAPP MAFA NEUROD1 NKX6-1 PAX4 PCSK1 PCSK2 PDX1 SLC30A8
